Paper: PMC8748507
Source: Rummagene, which extracts columns of genes from supplementary tables. Genes are given as human symbols even where the study used another organism, and not in the table's order.

Column: 41467_2021_27660_MOESM7_ESM.xlsx-Figure_3b-Fig_3b_Normalized_gene_activity_of_origin-derived_features
Genes (23): ALPL, ANPEP, AQP1, CAPN3, CSDC2, DPEP1, ENPEP, FRMD1, GDA, GLYAT, GREB1, HNF4A, IGFBP4, IQSEC3, KBTBD11, MME, PCK1, SLC12A7, SLC47A1, SLC6A13, SLC6A19, TMEM200A, ZEB2

Column: 41467_2021_27660_MOESM7_ESM.xlsx-Figure_3b-Unnamed_6
Genes (7): B4GALNT3, EHF, GATA3, GRHL2, HK1, MECOM, TFAP2A

Column: 41467_2021_27660_MOESM7_ESM.xlsx-Figure_4d-Fig_4d_Hazard_ratio_for_pRCCa2_and_pRCCa1_origin-derived_features; 41467_2021_27660_MOESM7_ESM.xlsx-Figure_S10-Fig_S10b_Expression_of_pRCCa1_origin-derived_features
Genes (30): ALPL, ANPEP, AQP1, B4GALNT3, CAPN3, CSDC2, DPEP1, EHF, ENPEP, FRMD1, GATA3, GDA, GLYAT, GREB1, GRHL2, HK1, HNF4A, IGFBP4, IQSEC3, KBTBD11, MECOM, MME, PCK1, SLC12A7, SLC47A1, SLC6A13, SLC6A19, TFAP2A, TMEM200A, ZEB2

Column: 41467_2021_27660_MOESM7_ESM.xlsx-Figure_S10-Unnamed_4
Genes (29): ALPL, ANPEP, AQP1, B4GALNT3, CSDC2, DPEP1, EHF, ENPEP, FRMD1, GATA3, GDA, GLYAT, GREB1, GRHL2, HK1, HNF4A, IGFBP4, IQSEC3, KBTBD11, MECOM, MME, PCK1, SLC12A7, SLC47A1, SLC6A13, SLC6A19, TFAP2A, TMEM200A, ZEB2
